Paper: PMC4293610
Gene lists read by software from the paper's tables and supplementary files (Rummagene). Names were converted to human gene symbols, whatever the organism studied; row order is not kept.

Column: ijmcm-3-225.nxml--Unnamed_0
Caption: Human primers were selected for each target gene with Primer 3 software (**Table 1**)  Human primers sequencesALPLCOL1A1GAPDHOCNONOPNPPARGRUNX2
Genes (8): SPARC ALPL RUNX2 BGLAP SPP1 GAPDH PPARG COL1A1
